Source: Rummagene, which extracts columns of genes from supplementary tables. Genes are given as human symbols even where the study used another organism, and not in the table's order.

Genes (824): ABAT, ABCA2, ABLIM1, ABR, ACAP3, ACOX1, ACSF3, ACSS1, ADAM8, ADAMTSL2, ADGRB1, ADGRB2, ADGRF5, ADGRG1, ADH5, ADM2, ADORA2A, ADPRHL1, ADRA2A, AGAP3, AJAP1, AKAIN1, AKAP8, AKNA, AKT2, ALDH1A3, ALLC, ALOX12, AMER2, AMIGO3, ANGPTL2, ANHX, ANK1, ANKRD11, ANKRD30B, ANKRD30BL, ANKRD33B, ANKRD6, ANXA2, AP2A2, APBA2, APBB1, APBB1IP, APCDD1, APOB, APOBEC3D, AQP1, ARC, ARHGEF2, ARHGEF25, ARHGEF7, ARL6IP1, ASPDH, ASS1, ATP10A, ATP13A1, ATP6V0A1, ATP9B, ATXN7L1, AXIN2, BAG4, BAIAP2, BCAR1, BCL2L11, BCL6B, BCR, BEAN1, BHLHA9, BMP2, BNC1, BOC, BRD9, BRSK2, BSG, BTBD17, C12orf57, C15orf62, C17orf107, C19orf33, C1QL4, C1QTNF1, CA10, CACNA1E, CACNA1H, CADM3, CALN1, CAMKK1, CAMSAP3, CARD9, CASR, CAVIN3, CBLN1, CBLN4, CCDC166, CCDC8, CCDC85C, CD151, CD248, CD72, CD8B, CDH11, CDH13, CDH3, CDH4, CDH7, CDH8, CDK2AP1, CDX1, CELF2, CELSR1, CFAP298, CHAT, CHD7, CHKA, CHRM3, CHRNA4, CHRNB1, CHRNB4, CIMIP5, CKM, CKMT2, CLDN23, CLDN7, CLDN9, CLEC14A, CLMP, CMC2, CNIH2, CNTFR, CNTN4, CNTNAP1, CNTNAP5, COL16A1, COL18A1, COL24A1, COL6A3, COLEC11, COQ8A, CPLX2, CPNE7, CPT1A, CRACR2B, CREM, CRIP1, CRIP2, CRIPTO, CRK, CRTAC1, CRTC1, CSMD1, CTNNA1, CTNNA2, CXCR4, CYB561, CYB5B, CYGB, CYP11B2, CYP26C1, CYP27A1, CYP2E1, CYP2W1, CYTH1, DAB2IP, DAO, DBN1, DCHS2, DDR1, DGKD, DHRS3, DHX34, DIP2C, DIPK1B, DLC1, DLEU7, DLX6, DMRT2, DMRT3, DMRTA2, DMTN, DNAAF5, DNAH17, DND1, DNLZ, DOK7, DPAGT1, DPP10, DPY19L3, DRD5, DSC3, DUOX1, DUOXA1, DUSP2, DUSP22, DUSP5, DYNC2I2, EBF4, ECT2, EFNA1, EGLN2, EGR3, ELAVL2, ELN, ENAH, ENTPD2, EOMES, EP400, EPB41L3, EPHX3, EPS8L2, ERG, ESAM, ESRP2, EVA1B, EXD3, EZR, FAM131B, FAM13A, FAM167A, FAM170B, FAM174C, FAM178B, FAM181A, FBN2, FBXL16, FERD3L, FLNC, FLRT2, FOSL2, FOXA2, FOXH1, FOXI2, FOXJ1, FOXL1, FOXP4, FREM1, FRZB, FUT4, FZD10, FZD2, GAB2, GABRA4, GABRD, GAD2, GALNT17, GALNT6, GALR1, GAREM2, GAS6, GASK1B, GATA3, GATA6, GATB, GCK, GGN, GHSR, GJB2, GLI2, GLI3, GLTPD2, GPER1, GPR146, GPR25, GPR26, GPR6, GPT, GPX7, GRB7, GRHL2, GRIN3A, GRM6, GSE1, GSN, GSX2, GTF2H2C, GTF2IRD1, GTF3A, GUCY2D, H1-1, H4C6, HAND2, HELZ2, HHEX, HLX, HMGA1, HNF4G, HNRNPA3, HOXA10, HOXA10-HOXA9, HOXA6, HOXB1, HOXB3, HOXB5, HOXB6, HOXC4, HOXC5, HOXC6, HOXD4, HPDL, HRH1, HS3ST1, HS3ST3A1, HS3ST4, HSD17B1, HSP90AA1, HSPA2, HSPA8, HSPB7, HSPG2, HTR1A, HTR1B, IDUA, IFNL4, IGDCC3, IL11RA, IL17REL, ILF3, INF2, INPP5A, INS, IQGAP1, IQSEC1, IRF7, IRX1, IRX2, IRX4, ISG15, ITPRIPL2, IZUMO4, JMJD8, KASH5, KATNIP, KCNA3, KCNA4, KCNG3, KCNH2, KCNH3, KCNJ12, KCNV1, KCTD1, KCTD15, KCTD8, KDM2A, KDM4B, KIAA1614, KIF16B, KIRREL1, KLHDC7B, KLHDC8B, KLHL21, KLHL29, KLK3, KNDC1, KYAT3, L1TD1, L3MBTL1, L3MBTL4, LAG3, LAMP5, LBX2, LCAT, LCN8, LEFTY2, LEKR1, LGALS3BP, LHX2, LHX6, LHX9, LIMA1, LIMD1, LIMD2, LIME1, LLGL2, LMNA, LMTK1, LPAR2, LRCOL1, LRIG1, LRRC14B, LRRC34, LRRC4, LRRN1, LRRN2, LRRTM1, LRRTM2, LRSAM1, LSM1, LY6G5C, LYPLAL1, MACROD2, MAFB, MAP1A, MAP2K3, MARCHF11, MARVELD2, MCF2L, MCHR1, MDFI, MED16, MEF2D, MEGF11, MEOX1, MEX3B, MFAP2, MFAP4, MGARP, MIA, MLC1, MLNR, MOB2, MOB3A, MOV10L1, MRC2, MSC, MT1A, MT1G, MT1H, MT1M, MT2A, MTA3, MTMR7, MTSS2, MYBBP1A, MYEOV, MYF5, MYF6, MYO15B, MYO3A, MYT1L, NAV1, NBEA, NCAM2, NDRG2, NDST1, NEFL, NEFM, NES, NEUROG1, NFAM1, NFATC1, NGF, NKAIN4, NKX2-2, NKX2-3, NKX2-5, NKX2-6, NKX2-8, NKX6-1, NNAT, NOD2, NOS1, NPAS2, NPTX2, NPY, NR2E1, NR2F2, NR4A2, NRG1, NRG3, NRXN1, NSD1, NSMF, NTM, NXNL2, OLIG2, OPCML, OSMR, OXT, OXTR, PACSIN1, PACSIN2, PAQR6, PARVB, PAX1, PAX6, PAX8, PCBP3, PCDH8, PCDHA1, PCDHA10, PCDHA12, PCDHA13, PCDHA2, PCDHA3, PCDHA5, PCDHA6, PCDHA7, PCDHA8, PCDHA9, PCDHB11, PCDHB12, PCDHB13, PCDHB15, PCDHB16, PCDHB2, PCDHB3, PCDHB4, PCDHB6, PCDHB7, PCDHB8, PCDHGA1, PCDHGA10, PCDHGA11, PCDHGA12, PCDHGA2, PCDHGA3, PCDHGA4, PCDHGA5, PCDHGA6, PCDHGA7, PCDHGA8, PCDHGA9, PCDHGB1, PCDHGB2, PCDHGB3, PCDHGB4, PCDHGB5, PCDHGB6, PCDHGB7, PCDHGC4, PCDHGC5, PCSK1, PCSK9, PDE4A, PDGFRB, PDZRN3, PENK, PEPD, PFKP, PFN3, PHLDB1, PHOX2A, PHYHD1, PIGZ, PIM3, PIP5K1A, PITX1, PIWIL4, PKNOX2, PLA2G6, PLD6, PLEKHA2, PLEKHG4B, PLEKHG5, PLK5, PNMA8B, PNOC, PNPLA2, POLG2, POLH, POR, POU5F1, PPP1CA, PPP1R1B, PPP1R3G, PPP2R1B, PPP2R2A, PRAC1, PRAC2, PRAP1, PRDM8, PRKCZ, PRLHR, PRLR, PRPH, PRR18, PRSS36, PSAPL1, PSMD5, PSMD6, PSMG3, PTGDS, PTGER1, PTGES3, PTGES3L-AARSD1, PTGR3, PTPA, PTPRN2, PTTG1IP, PXYLP1, QRFP, RAB26, RAB3A, RADIL, RALGDS, RAPGEF1, RARRES2, RASA3, RASD1, RASEF, RASIP1, RAX, RBFOX1, RBFOX3, RBM20, RBM46, RBMXL1, RCAN1, RCN3, REXO1, RGMA, RGS12, RGS3, RHEB, RHOD, RIPK4, RIPPLY3, RNF112, RNF207, RNF212, RNF216, RNF44, RPL13, RPL23A, RPL24, RPL26, RPL32, RPL37, RPS11, RPS13, RPS15, RPS24, RPS7, RRBP1, RSPH6A, RTP5, RUNX3, RXFP3, RXRA, S100A11, SACK1E, SACK1F, SALL2, SARDH, SATB2, SCAND3, SCT, SCUBE3, SDK1, SEL1L2, SELENOW, SEMA4C, SEMA7A, SEPTIN10, SEPTIN9, SERPINA10, SERPINB9, SERPINH1, SET, SFMBT2, SFRP1, SH2D6, SH3BP2, SH3TC1, SHANK1, SHF, SHISA2, SIGLEC11, SIPA1L1, SIX2, SIX3, SKIL, SKOR2, SLC10A4, SLC15A3, SLC16A11, SLC17A9, SLC18A3, SLC19A1, SLC1A7, SLC25A45, SLC43A2, SLC4A11, SLC4A8, SLC67A1, SLC6A18, SLC6A19, SLC6A2, SLC6A9, SLC7A11, SLFN12, SLFN12L, SLFN13, SLIT1, SMOC2, SMPDL3A, SMTN, SOCS6, SORBS2, SORBS3, SORCS1, SORCS3, SOWAHC, SOX10, SOX17, SP5, SP6, SPAAR, SPATA32, SPHKAP, SPIB, SPOCD1, SPOCK2, SPON2, SQSTM1, SRD5A2, SRL, SRRM3, SSH1, ST8SIA3, STARD13, STK25, STXBP6, SUGP1, SUN1, SYCP1, SYNJ2, SYNPO, SYT10, TACC2, TACSTD2, TAGLN3, TAPBPL, TAS1R3, TBC1D24, TBC1D32, TBC1D9B, TBX1, TBX15, TBX4, TBX5, TBXT, TCF4, TCF7, TFAP2A, TFAP2B, TH, THBD, THSD7B, THTPA, TICAM1, TIGD3, TLE5, TLX1, TLX2, TM4SF1, TM4SF18, TMBIM1, TMEM132C, TMEM132D, TMEM167B, TMEM184A, TMEM26, TMT1A, TNFSF11, TNK2, TNNI2, TNXB, TOLLIP, TOR4A, TOX2, TPCN1, TPM2, TPPP3, TRABD, TRAF1, TRHDE, TRIB1, TRIM58, TRIM67, TRIP13, TRPV5, TUBA1C, TUBGCP6, TWIST1, TWIST2, UAP1L1, UBC, UBXN1, UBXN6, UNC5D, USP6NL, VANGL2, VAV2, VGLL4, VPS35L, VSIG2, VWA1, WDR97, WFIKKN1, WFIKKN2, WHR1, WNK4, WNT10A, WNT10B, WNT2B, WNT3, WNT5B, WT1, WWP2, XKR4, XPO5, XXYLT1, ZAR1, ZC3H12C, ZCCHC8, ZCCHC9, ZFP36, ZFP42, ZFPM2, ZFYVE28, ZIC4, ZIC5, ZMIZ1, ZMYND8, ZNF217, ZNF273, ZNF320, ZNF410, ZNF587, ZNF587B, ZNF710, ZNF728, ZSCAN10, ZYX
Column: 40478_2025_2173_MOESM9_ESM.xlsx-Supplementary_Table_3g-Unnamed_5

Genes (808): ABAT, ABLIM3, ABR, ACAP3, ACTA1, ACTBL2, ADAMTSL2, ADAP1, ADCY8, ADGRA2, ADGRF5, ADGRG1, ADH5, ADIRF, ADM2, ADORA2A, ADPRHL1, ADRA2A, AEBP1, AGAP3, AJM1, AKAIN1, AKAP13, AKAP8, AKNA, AKT2, ALDH1A3, ALOX12, ALX1, ALX3, ALX4, AMER2, ANAPC16, ANAPC5, ANGPTL2, ANHX, ANK1, ANKRD11, ANKRD24, ANKRD30BL, ANKRD33B, ANKRD53, ANKRD63, ANKRD65, ANO9, APBA2, APBB1, APBB2, APCDD1L, AQP1, ARC, ARHGAP9, ARHGEF25, ARHGEF39, ARHGEF7, ASCC1, ASPDH, ATCAY, AURKAIP1, BAIAP2, BARHL2, BARX1, BCAR1, BCKDHA, BCL6B, BEAN1, BHLHA9, BIN1, BRD9, BRSK2, BTBD17, C14orf180, C15orf62, C17orf107, C1QL2, C1QL4, C1QTNF1, C1orf94, C2CD4D, CABP4, CACNA1E, CACNA1G, CACNA1H, CADM3, CAMKK1, CARD9, CATSPERZ, CAVIN3, CBLN1, CBLN4, CBX8, CCDC166, CCDC8, CCT4, CD14, CD248, CDH11, CDH12, CDH3, CDH8, CDHR5, CDK10, CDK2AP1, CDX1, CDX2, CELSR3, CFAP276, CGAS, CGB7, CGB8, CHAT, CHD7, CHRD, CHRNB1, CHRNB4, CIDEA, CKM, CKMT2, CLDN11, CLDN19, CLDN7, CLDN9, CLEC14A, CLIC3, CLMB, CLU, CNNM2, CNPY1, CNTN4, CNTNAP1, COL12A1, COL16A1, COL24A1, COL6A3, COL9A3, COLEC11, COQ8A, COX19, COX7A1, CPEB1, CPT1C, CPXM1, CRIP1, CRIP2, CRIPTO, CRK, CRTAC1, CRTC1, CRYAB, CRYBA2, CSMD1, CSMD2, CTNNA1, CTXN3, CYB5B, CYBA, CYGB, CYP11B1, CYP11B2, CYP1B1, CYP26B1, CYP26C1, CYP2W1, CYTH1, DAB2IP, DBN1, DCHS1, DCHS2, DDR1, DENND2B, DGKD, DHRS3, DHX34, DIP2C, DIXDC1, DLG4, DLX1, DLX5, DMKN, DMRT2, DMRT3, DMRTA2, DMTN, DNAAF5, DNLZ, DOC2A, DOK1, DOK7, DPP6, DPP7, DRD4, DRD5, DUOX1, DUOXA1, DUSP2, DUSP22, DUSP5, ECRG4, EFNA1, EFS, EGFLAM, EGR3, ELANE, ELAPOR1, ELAVL2, ELN, ENO1, EOMES, EPB41L3, EPCAM, EPHB3, EPHX3, ERG, ESAM, ESRP2, ESRRG, ESYT3, EVA1B, EZR, F2R, FAM131A, FAM163A, FAM170B, FBLIM1, FBP1, FBXL16, FCRL1, FEM1A, FERD3L, FEV, FEZF1, FGF18, FGF8, FGFR2, FLNC, FLRT2, FOXD4, FOXF2, FOXG1, FOXH1, FOXI2, FOXL1, FOXL2, FOXL2NB, FSCN2, FZD10, FZD2, FZD5, GABPB2, GABRA1, GABRA5, GABRB3, GAD2, GAK, GAL, GALR1, GAREM2, GATB, GFAP, GFM2, GGN, GINS2, GJB2, GJC2, GLI2, GLIS3, GLYCTK, GNG4, GON4L, GP5, GPER1, GPR146, GPR152, GPR25, GPR26, GPR6, GPSM1, GPT, GRHL2, GRHL3, GRIN2A, GRM6, GRM7, GSC, GSE1, GSX2, GUCY2D, H1-1, H1-3, H2AC14, H2AJ, H2BC3, H3C11, H3C3, H3C6, H4C13, H4C6, HAND2, HCAR1, HES5, HHEX, HIC1, HLX, HMGA1, HMX2, HNF1A, HNF1B, HNF4A, HOXA10, HOXA10-HOXA9, HOXA6, HOXB1, HOXB13, HOXB3, HOXB5, HOXC10, HOXC11, HOXC12, HOXC5, HOXC6, HOXD10, HOXD11, HOXD4, HOXD9, HPDL, HPN, HPSE2, HS3ST1, HSD17B1, HSF4, HSPB6, HTR1A, ICAM4, IDUA, IFFO1, IFNL4, IGDCC4, IGFBP7, IGSF9B, IHO1, IL17RC, INPP5F, IQSEC1, IRF5, IRX4, IRX5, ISG15, ITPRIPL2, JMJD8, KATNIP, KBTBD13, KCNA1, KCNA3, KCNA4, KCNH2, KCNH3, KCNJ12, KCNJ3, KCNK4, KCNQ3, KCTD1, KCTD8, KIAA1614, KLF11, KLF3, KLHDC7B, KNDC1, KRTAP1-5, L1TD1, L3MBTL4, LARGE2, LAYN, LBX1, LBX2, LCAT, LCN8, LEFTY2, LENG9, LHX6, LHX8, LILRA2, LILRB2, LIMD2, LIME1, LLGL2, LMTK1, LMX1A, LOXL3, LRRC34, LRRC4, LRRTM1, LRRTM2, LRTM2, LTK, MAEA, MAFB, MAFK, MAL, MAP1A, MAP1B, MAP3K14, MAP3K21, MAP7D1, MAPK13, MARCHF11, MCF2L, MCTP2, MDFI, MED16, MEF2D, MEGF11, MGARP, MLNR, MMP25, MN1, MNX1, MOB2, MOGAT3, MOV10L1, MRGPRF, MRPL48, MSC, MT1G, MT1H, MXRA8, MYBBP1A, MYF6, MYO15B, MZT2B, NBEA, NCAM2, NCOR2, NCS1, NDRG2, NDUFA13, NEFL, NEFM, NES, NETO1, NEUROG1, NFAM1, NFIX, NHP2, NKAIN4, NKX2-3, NKX2-6, NKX2-8, NKX6-2, NMRK2, NNAT, NODAL, NOTCH1, NOTUM, NPM2, NPR2, NPW, NR5A1, NR5A2, NRN1, NRXN1, NSA2, NSD1, NSMF, NTF3, NTM, NTN3, NUMBL, OBSCN, OBSL1, OLFM1, OLIG2, OLIG3, ONECUT1, OPCML, OR1G1, OSGIN1, OTX2, OVOL1, OXT, PABPC3, PAK5, PAK6, PALM, PAX1, PAX2, PAX3, PAX6, PAX8, PAX9, PCBP3, PCDH17, PCDHA1, PCDHA10, PCDHA12, PCDHA13, PCDHA2, PCDHA3, PCDHA5, PCDHA6, PCDHA7, PCDHA8, PCDHA9, PCDHAC2, PCDHB10, PCDHB12, PCDHB13, PCDHB15, PCDHB2, PCDHB3, PCDHB4, PCDHB5, PCDHB6, PCDHB7, PCDHB8, PCDHGA1, PCDHGA10, PCDHGA11, PCDHGA12, PCDHGA2, PCDHGA3, PCDHGA5, PCDHGA6, PCDHGA7, PCDHGA8, PCDHGA9, PCDHGB1, PCDHGB2, PCDHGB3, PCDHGB4, PCDHGB5, PCDHGB6, PCDHGB7, PCDHGC3, PCDHGC4, PCDHGC5, PCSK1, PCSK9, PDE4A, PDLIM4, PDZD7, PEAR1, PENK, PEPD, PFN3, PHACTR3, PHOX2A, PHYHD1, PIEZO2, PIF1, PIP5K1A, PIP5KL1, PISD, PKDREJ, PKNOX2, PLA2G6, PLAAT5, PLAT, PLD6, PLEC, PLEKHA6, PLEKHG4B, PLEKHG5, PLIN2, PLK5, PLXNB2, PNMA8B, PNPLA2, PODN, POLH, POR, POU5F1, PPP1R1B, PPP1R3G, PPP2R1B, PPP2R2B, PRAC1, PRAC2, PRDM12, PRDM16, PRDM8, PRKCZ, PROSER3, PRPH, PRR18, PRRX2, PRSS36, PRTN3, PSAPL1, PTGDS, PTGER1, PTGR3, PTPA, PTTG1IP, PTX3, PUF60, PXYLP1, QRFP, RAB11FIP3, RAB26, RADIL, RAET1L, RALGDS, RAPGEF1, RARRES2, RASGEF1C, RASL10A, RASL11B, RASL12, RAX, RBFOX1, RBFOX3, RBM38, RBM46, RBM47, REC8, REXO1, RFPL2, RGMA, RGS12, RGS3, RHEB, RHOD, RIN1, RIPOR1, RIPOR3, RNF207, RNF216, RNF225, RNF39, RNF44, RPL23A, RPL35A, RPL6, RPL7L1, RPP25, RPP38, RPS11, RPS7, RRBP1, RSPH6A, RTN4R, RTP5, RTTN, RXRA, S100A11, SACK1E, SALL2, SARDH, SATB2, SBNO2, SCGB3A1, SCT, SCUBE3, SDK1, SDR42E1, SEC16B, SECTM1, SEMA4C, SENP7, SFMBT2, SFXN3, SH3TC1, SHANK1, SHISA8, SIGLEC10, SIM2, SIX2, SLC10A4, SLC13A5, SLC16A11, SLC16A3, SLC18A3, SLC19A1, SLC1A2, SLC35D2, SLC60A2, SLC6A2, SLC6A4, SLC6A9, SLFN12L, SLFN13, SLIT1, SLIT3, SNRPG, SORBS3, SORCS3, SOWAHC, SOX10, SOX11, SOX7, SP5, SP6, SPATA32, SPHKAP, SPOCK2, SPON2, SRL, SSTR4, ST8SIA3, ST8SIA5, STARD13, STEAP1, SYNJ2, SYT17, TACC2, TACSTD2, TAMALIN, TAPBPL, TAS1R3, TBC1D24, TBX1, TBX15, TBX18, TBX4, TBX5, TBXT, TCAF1, TCEA3, TCERG1L, TCF4, TCF7, TCF7L1, TEF, TFAP2A, TFAP2C, TFAP2D, THBS1, THTPA, TIGD3, TLE5, TLX1, TLX2, TMC8, TMEM106A, TMEM132C, TMEM132D, TMEM167B, TMEM176A, TMEM176B, TMEM91, TNFRSF10A, TNK2, TOGARAM1, TOR4A, TPCN1, TPPP3, TRADD, TRAF1, TRAPPC5, TRHDE, TRIM17, TRIP13, TRIP6, TSACC, TSHZ2, TSSK6, TTC34, TUBA1C, TUBGCP6, TWIST1, UAP1L1, UBC, UNC45A, UNC5D, VGLL4, VHL, VMO1, VRK2, VSIG2, VWA1, WDR97, WFIKKN2, WNK2, WNK4, WNT1, WNT10B, WNT3, WNT3A, WNT5A, WNT5B, WNT6, WNT7B, WT1, XXYLT1, YIPF4, YJEFN3, ZCCHC8, ZFAND2A, ZFP42, ZFYVE28, ZIC4, ZKSCAN5, ZMIZ1, ZMYM2, ZNF217, ZNF273, ZNF292, ZNF579, ZNF580, ZNF581, ZNF587, ZNF587B, ZNF649, ZNF662, ZNF729, ZNF77, ZSCAN10, ZSCAN18
Column: 40478_2025_2173_MOESM9_ESM.xlsx-Supplementary_Table_3g-Unnamed_6

Genes (884): ABCG1, ABR, ACAP3, ACP4, ACTA1, ACTB, ACTG1, ADAM12, ADAM33, ADAMTS1, ADAMTS15, ADAMTS19, ADAMTS20, ADAMTS5, ADAMTSL3, ADARB2, ADCY1, ADCY2, ADCY8, ADGRA2, ADGRG1, ADIRF, ADM2, ADORA2A, ADPRHL1, ADRA1A, ADRA1D, ADRA2B, ADRB1, ADRB3, AGAP3, AJAP1, AJM1, AKAP8, AKNA, AKT2, ALDH1A3, ALKAL1, ALOX12, ALX1, ALX3, ALX4, AMER2, ANGPTL2, ANKRD11, ANKRD27, ANKRD65, AP2A1, APBA2, APBB1, APBB1IP, APCDD1L, AQP1, AQP5, ARAP2, ARHGAP45, ARHGAP9, ARHGEF7, ARPP21, ASB2, ASCL2, ASPDH, ATP10A, ATP8B1, AXIN2, BARX1, BASP1, BCAR1, BCAT1, BEAN1, BHLHA9, BHLHE23, BMP2, BMP3, BMP4, BNC1, BOLL, BRINP1, BTBD17, C15orf62, C1QL1, C1QL2, C1QL4, C1QTNF8, C1orf94, C2CD4B, CADM3, CADPS, CALN1, CAMSAP3, CAPZA3, CARD9, CATSPERZ, CAV2, CAVIN3, CBLN1, CBLN2, CBLN3, CBLN4, CCBE1, CCDC166, CCDC8, CCDC85A, CCDC88B, CCDC88C, CD248, CD72, CD8A, CDC50B, CDH13, CDH2, CDH4, CDH7, CDH8, CDHR5, CDKN2A, CDX2, CEBPA, CELF2, CELSR3, CERKL, CHAT, CHD7, CHODL, CHRD, CHRM2, CHRM3, CHRNB1, CHSY3, CIDEA, CLDN10, CLDN11, CLDN9, CLEC14A, CLEC2L, CLEC4G, CLRN3, CNIH3, CNNM1, CNTN4, CNTNAP2, COBL, COL11A1, COL12A1, COL18A1, COL1A2, COL24A1, COL25A1, COLEC11, CORO2B, COXFA4L2, CPEB1, CPNE7, CPNE8, CPT1A, CPT1C, CPXM1, CRACR2B, CRB2, CRB3, CRIM1, CRIP2, CRIPTO, CRYBA2, CRYBG1, CSTF2T, CTNNA1, CXCL12, CYB5R3, CYGB, CYP1B1, CYP26A1, CYP26B1, CYP26C1, CYP2E1, DAB2IP, DACH1, DBN1, DCC, DCHS2, DDN, DENND2A, DENND2B, DHRS3, DIP2C, DKK1, DLC1, DLG4, DLGAP1, DLX1, DLX2, DMPK, DMRT1, DMRT2, DMRTA2, DMTN, DNAAF5, DNLZ, DOCK1, DOK6, DPP10, DPP6, DRD4, DRD5, DSC2, DSC3, DSCAML1, DSP, DUSP10, DUSP2, DUSP5, DYNC2I2, EBF4, ECEL1, EFNA1, EGFLAM, EGR4, EHBP1L1, EIF3G, ELAVL2, EN1, EN2, EOMES, EP400, EPB41L3, EPHA4, EPHA5, EPHA6, EPHB6, ESPN, ESR1, ESRP1, ESRP2, ESRRG, ESYT3, EVA1B, EVA1C, EVX1, EXOC3L2, EZR, FAM110C, FAM13A, FAT4, FBN2, FERD3L, FEZF1, FEZF2, FFAR4, FGF14, FGF19, FGF3, FGF4, FGF8, FGFR2, FLI1, FLNC, FLRT2, FLT1, FOSL1, FOXA2, FOXB2, FOXC1, FOXC2, FOXD3, FOXF1, FOXG1, FOXH1, FOXK2, FOXL1, FOXP2, FSCN2, FZD10, FZD8, GABRA1, GABRA2, GABRB1, GABRB2, GABRG3, GAD2, GAL, GALNT13, GALNT17, GALNT6, GALR1, GALR3, GAS6, GAS7, GATA3, GATA4, GATA5, GATA6, GATB, GBX2, GDF6, GDF7, GHSR, GJB6, GJC2, GJD3, GLI2, GLI3, GPER1, GPR135, GPR146, GPR152, GPR39, GPR6, GPSM1, GRB10, GRB7, GREM1, GRHL2, GRIA2, GRIN3A, GRM1, GRM6, GRM7, GSC, GSE1, GSX2, GUCY2D, H1-1, HACD3, HAND2, HCK, HCN1, HCN4, HES2, HFE, HHEX, HLX, HMX1, HMX2, HMX3, HNF1B, HOXA13, HOXA5, HOXA6, HOXA7, HOXB1, HOXB3, HOXB5, HOXC11, HOXC12, HOXC13, HOXC5, HOXC6, HOXD1, HOXD10, HOXD11, HOXD12, HOXD13, HOXD3, HOXD4, HOXD9, HPN, HPSE2, HS3ST1, HS3ST3A1, HS3ST3B1, HSF4, HTR1A, HTR1B, IFFO1, IFNL4, IGDCC4, IGF2, IGF2BP2, IGFBP3, IGFBPL1, IGSF9B, IHH, IKZF1, IL15, INS-IGF2, INSYN2A, IRF4, IRF7, IRX4, ISL1, ISM1, ITGA4, ITGA9, ITPR3, ITPRID1, ITPRIPL2, JAG2, JPH1, KALRN, KCNA1, KCNA3, KCNA4, KCNA7, KCND2, KCNH2, KCNIP4, KCNJ3, KCNJ6, KCNK1, KCNK13, KCNN2, KCNQ5, KCNS3, KCNV1, KCTD1, KCTD8, KHDRBS3, KHNYN, KIAA1217, KIT, KLF2, KLF4, KLHDC7B, KRT7, L1TD1, LAMP5, LARGE2, LAYN, LBX1, LBX2, LDLRAD4, LHFPL3, LHX2, LHX5, LHX6, LHX8, LHX9, LIMD2, LIME1, LINGO2, LMX1A, LMX1B, LPAR1, LRATD1, LRATD2, LRCOL1, LRFN5, LRIG1, LRRC10B, LRRC3B, LRRC4, LRRC7, LRRTM2, LRTM2, LSR, LTBP2, LUZP2, LVRN, MAEA, MAFB, MAGI2, MAL, MAL2, MAP1A, MAP3K21, MAP3K5, MARCHF1, MARVELD3, MATN3, MATN4, MBP, MCF2L, MCHR1, MCOLN3, MCTP2, MED16, MEF2D, MEIS1, MEIS3, MEOX2, MFAP2, MGARP, MLF2, MLNR, MN1, MNX1, MOB2, MOCOS, MRGPRF, MSC, MSX2, MT1G, MT1H, MYF6, MYO10, MYO18A, MYO1B, MYO3A, MYOD1, MYRIP, NALF1, NAV2, NBEA, NDNF, NDRG4, NEFH, NEFM, NEUROD1, NEUROG1, NEUROG3, NFAM1, NFIX, NGEF, NKAIN3, NKX2-3, NKX2-4, NKX2-5, NKX2-6, NKX2-8, NKX3-1, NKX6-1, NLRP6, NODAL, NOTO, NPAS2, NPR3, NPTX1, NPY, NPY1R, NR4A2, NR5A2, NRN1, NRXN3, NSMF, NT5E, NTF3, NTM, NTMT1, NTSR1, NWD2, NXPH2, OBSL1, OLIG3, ONECUT1, ONECUT2, OSR1, OTOP2, OTX2, OVOL1, OXR1, P3H2, PAK5, PAPPA, PARM1, PAWR, PAX1, PAX3, PAX5, PAX6, PAX7, PAX8, PCDH15, PCDH17, PCDH8, PCDHA1, PCDHA12, PCDHA13, PCDHA2, PCDHA3, PCDHA5, PCDHA6, PCDHA7, PCDHB12, PCDHB13, PCDHB14, PCDHB15, PCDHB2, PCDHB3, PCDHB5, PCDHB6, PCDHGA1, PCDHGA10, PCDHGA11, PCDHGA12, PCDHGA2, PCDHGA3, PCDHGA5, PCDHGA6, PCDHGA7, PCDHGA8, PCDHGB1, PCDHGB2, PCDHGB3, PCDHGB4, PCDHGB5, PCDHGB6, PCDHGB7, PCDHGC4, PCSK5, PCSK9, PDE10A, PDE3A, PDGFRB, PDX1, PDZRN3, PDZRN4, PEAR1, PENK, PEPD, PER1, PFKP, PGBD5, PGGHG, PGR, PHF19, PHOX2A, PHOX2B, PHYHIPL, PIEZO1, PIEZO2, PIGZ, PIK3R1, PIP5K1A, PITX2, PKDCC, PKN3, PKNOX2, PLA2G6, PLCB1, PLCB4, PLCZ1, PLD6, PLEC, PLEKHF1, PLEKHG5, PLK2, PLK5, PLLP, PLPP2, PLXDC2, PLXND1, PNMA8B, PNPLA2, PODN, POR, POU3F1, POU4F2, POU4F3, PPFIBP2, PPM1N, PPP1R3G, PRAC1, PRAC2, PRCD, PRDM12, PRDM13, PRDM14, PRDM16, PRDM8, PRKCH, PRKG1, PRLHR, PROKR2, PRPH, PRR18, PRR5L, PRSS36, PSD, PTGDR, PTGDS, PTGER4, PTK6, PTMS, PTPN3, PTPRE, PVALEF, PXDC1, PYDC1, PYY, QRFP, RAB26, RADIL, RAET1L, RALGDS, RALYL, RAPGEF1, RASA3, RASEF, RASGEF1A, RASGEF1B, RASGEF1C, RASGRF2, RASIP1, RAX, RBFOX1, RERE, RGS9BP, RHBDL1, RHOD, RIN1, RIPPLY3, RNF112, RNF207, RNF225, RNF44, ROR2, RPRM, RRBP1, RSPH6A, RTKN, RTP5, RUNX3, RXFP3, RYR2, SACK1B, SATB2, SCRIB, SCT, SDK1, SEMA3D, SEMA4C, SEMA5A, SEMA6D, SEPTIN9, SETBP1, SFMBT2, SFRP1, SH3TC1, SHANK1, SHE, SHISA2, SHISA3, SHISA8, SIM2, SIX2, SIX3, SIX6, SKOR2, SLC13A5, SLC16A11, SLC16A7, SLC17A7, SLC17A9, SLC18A3, SLC19A1, SLC24A3, SLC24A4, SLC25A10, SLC25A25, SLC32A1, SLC35D3, SLC4A11, SLC4A8, SLC6A15, SLC6A19, SLC6A2, SLC6A4, SLC6A5, SLC6A9, SLC9A3, SLFN12L, SLIT3, SOCS1, SORCS3, SOWAHA, SOWAHC, SOX14, SOX7, SP5, SP6, SPHKAP, SPINT1, SPNS2, SPOCK3, SPON2, SPTBN1, SSC5D, SSTR1, SSTR4, ST3GAL1, ST6GAL2, ST6GALNAC2, ST8SIA4, SV2C, SVEP1, SYNJ2, SYNM, SYT1, SYT10, SYT15, TACSTD2, TAFA2, TAFA4, TBC1D16, TBC1D24, TBC1D9B, TBR1, TBX15, TBX18, TBX20, TBX3, TBX4, TBX5, TBXT, TC2N, TCEA3, TCF15, TCF24, TCF7, TCF7L1, TDRD10, TENM3, TENT5A, TES, TESMIN, TFAP2A, TFAP2C, TGFBR2, THBD, THSD7B, TIGD3, TLE5, TLL1, TLX2, TLX3, TMEFF2, TMEM121B, TMEM132E, TMEM176A, TMEM176B, TMEM200B, TMEM233, TMPRSS2, TMTC1, TNFRSF6B, TNK2, TNPO2, TOLLIP, TOX2, TP73, TPBGL, TPCN1, TPPP, TRH, TRHDE, TRIL, TRIM17, TRIM58, TRIML1, TRIP6, TRPC6, TSSK6, TWIST2, TYMP, UAP1L1, UBE2E2, UBE2QL1, UGT8, ULBP1, UPP1, USH1G, VENTX, VGLL4, VIPR2, VMO1, VSIG2, VSX1, VWA1, VWC2, WDR97, WFIKKN1, WNK4, WNT10A, WNT10B, WNT11, WNT2, WNT2B, WNT3, WNT3A, WNT5A, WNT6, WT1, XXYLT1, ZBTB18, ZBTB46, ZFP42, ZFP64, ZFPM2, ZIC4, ZMIZ1, ZNF217, ZNF438, ZNF649, ZSCAN10
Column: 40478_2025_2173_MOESM9_ESM.xlsx-Supplementary_Table_3g-Unnamed_7

Genes (867): ABCC9, ABO, ABR, ACAP3, ACKR3, ACSF2, ACTA1, ADAMTS5, ADAMTSL2, ADCY1, ADCY4, ADCY8, ADGRA2, ADGRD2, ADGRG1, ADIRF, ADM2, ADM5, ADORA2A, ADPRHL1, ADRA2A, ADRB1, ADSS1, AEBP1, AHRR, AKNA, ALCAM, ALDH1A2, ALDH1A3, ALKAL1, ALKAL2, ALOX12, ALX1, ALX3, ALX4, AMN, AMZ1, ANGPTL2, ANKRD11, ANKRD18A, ANKRD33B, ANKRD63, AP3D1, APBA2, APBB1, AQP1, AQP3, AQP5, ARAP2, ARHGAP8, ARHGAP9, ARHGEF17, ARHGEF26, ARRDC4, ASS1, ATP8B1, AXIN2, B3GNT9, BAIAP3, BARX1, BCAT1, BCL6B, BEAN1, BHLHA9, BIN1, BMP8A, BNC1, C11orf87, C17orf107, C1QL1, C1QL2, C1QL3, C2CD4D, CA10, CACNA1B, CACNA1E, CACNA1G, CACNG6, CADM3, CATSPERZ, CAV2, CAVIN3, CBX8, CCDC166, CCDC88B, CD14, CD248, CD8A, CD93, CDC50B, CDCP1, CDH15, CDH3, CDHR5, CDKN2A, CDX2, CEBPA, CELF2, CELSR1, CELSR3, CERKL, CFAP276, CGB7, CGB8, CH25H, CHAD, CHAT, CHRNB1, CHRNB4, CIDEA, CILP2, CKM, CLDN10, CLDN3, CLDN6, CLDN7, CLDN9, CLEC14A, CLIC6, CLMB, CLMP, CMKLR2, CNGA3, CNPY1, CNTN2, CNTN4, CNTNAP1, COBL, COL11A2, COL12A1, COL16A1, COL18A1, COL1A2, COL24A1, COL9A2, COL9A3, COLEC11, COMP, CORO2B, CORO6, COX7A1, COXFA4L2, CPEB1, CPNE5, CPNE7, CPT1A, CPT1C, CRABP1, CRABP2, CRIP1, CRIPTO, CRYBA2, CRYBG1, CSMD1, CTDSP1, CWH43, CXCL12, CXCL16, CYB5B, CYGB, CYP1B1, CYP26A1, CYP26B1, CYP26C1, CYP27B1, CYTH1, DAXX, DBX2, DCHS2, DDN, DENND1C, DHRS3, DIP2C, DIXDC1, DLG4, DLL4, DLX1, DLX2, DLX3, DLX4, DLX5, DMRT2, DMRT3, DMRTA2, DMTN, DNAAF3, DNAAF5, DNAJC22, DNASE1L2, DNLZ, DOC2A, DOC2B, DOCK9, DOK1, DOK4, DOK7, DPP10, DRAXIN, DRD4, DSC3, DSCAML1, DTNA, DUOX1, DUOX2, DUOXA1, DUOXA2, DUSP2, EBF4, ECEL1, EGFLAM, EGR3, ELAPOR1, ELAVL2, ELN, EML2, EN1, ENTPD2, EOMES, EPHA6, EPHA7, EPHX3, EPOR, EPS8L2, ESAM, ESPN, ESR1, ESRP1, ESRP2, ESRRG, ESYT3, ETV7, EVA1B, EVA1C, FAM110C, FAM163A, FAM181A, FBLIM1, FBXL16, FBXL8, FERD3L, FEV, FFAR4, FGF20, FGF8, FLNC, FLRT2, FOSL1, FOXA2, FOXB2, FOXE1, FOXE3, FOXF1, FOXF2, FOXH1, FOXI2, FOXL1, FOXL2, FOXL2NB, FOXO3, FRAT1, FRZB, FUT1, FUT4, FZD2, GABRD, GAD2, GADD45G, GAL, GALNT6, GALNT9, GATA3, GATA5, GATB, GCM2, GDF6, GDF7, GDNF, GFRA2, GGN, GHR, GHSR, GIPR, GJB6, GLB1L3, GLI2, GPER1, GPR146, GPR150, GPR6, GPRC5A, GPRC5C, GRB10, GRB7, GREB1L, GRIK3, GRIN2C, GRIN2D, GRM7, GSAP, GSC, GSE1, GSN, GSX2, GUCY2D, H1-3, H3C11, H3C12, H4C13, H4C6, HAND2, HCK, HCN1, HCN4, HES2, HES3, HES5, HFE, HHEX, HIC1, HLX, HMX2, HNF1B, HNF4G, HOOK1, HOXA10, HOXA10-HOXA9, HOXA6, HOXA9, HOXB1, HOXB2, HOXB3, HOXB5, HOXC4, HOXC5, HOXC6, HOXD1, HOXD4, HPCAL1, HPDL, HPN, HPSE2, HR, HRAS, HS3ST1, HS3ST3A1, HS3ST4, HS3ST6, HSD17B14, HSF4, HSPA2, HSPB6, HTR1A, ICAM4, ICAM5, IFFO1, IFNL4, IGF2BP3, IGFBPL1, IGSF9B, IHH, IL11RA, IL17REL, INKA2, INSRR, IQSEC1, IRF5, IRF7, IRX4, IRX5, ISL2, ISLR2, ITGA9, ITPKA, ITPR3, JMJD8, JPH4, KALRN, KCNA4, KCNC1, KCNG3, KCNH2, KCNIP2, KCNJ12, KCNK13, KCNK4, KCNQ4, KCNQ5, KCTD1, KDM2A, KHDRBS3, KIAA1217, KIF12, KIF5C, KIRREL3, KL, KLF11, KLF4, KLHDC7B, KLRG2, KREMEN1, KREMEN2, KRT19, KRT7, L1TD1, LARGE2, LAYN, LBX1, LBX2, LDLRAD4, LFNG, LHX1, LHX6, LHX8, LIMA1, LIMD2, LIME1, LINGO2, LIPE, LMTK1, LMX1A, LMX1B, LOXL1, LPAR1, LRBA, LRRC56, LRRN1, LRRTM1, LRTM2, LTK, LVRN, MAB21L2, MAD2L2, MAL, MAST4, MATN3, MATN4, MBP, MCF2L, MCHR1, MCOLN3, MCTP2, MDFI, MED16, MEGF10, MEGF11, MELTF, METTL24, MFAP2, MGA, MIB2, MICB, MKLN1, MLC1, MLNR, MLXIPL, MMP2, MNX1, MOB2, MOCOS, MOGAT3, MSC, MSX2, MT1G, MT1H, MTA3, MXRA8, MYO15B, NAGS, NAV1, NBEA, NDUFA13, NECTIN3, NEFM, NELL1, NETO1, NEUROD1, NEUROG1, NFAM1, NGEF, NHERF1, NKAIN4, NKX2-2, NKX2-3, NKX2-5, NKX2-8, NKX3-2, NKX6-1, NKX6-2, NNAT, NODAL, NOL3, NOTO, NOTUM, NPBWR1, NPM2, NPW, NPY, NR2F2, NR4A1, NR4A2, NR5A1, NR5A2, NRN1, NSD1, NT5C1A, NTN3, NTRK1, NTRK3, NWD2, OBSCN, OLIG2, ONECUT1, OSBPL9, OSR2, OTOP1, OTX1, OTX2, OVOL1, OXCT2, OXT, P2RX5, PAPLN, PAQR6, PAX1, PAX2, PAX5, PAX6, PAX8, PAX9, PCBP3, PCDHA1, PCDHA10, PCDHA12, PCDHA13, PCDHA3, PCDHA5, PCDHA7, PCDHA8, PCDHA9, PCDHAC1, PCDHAC2, PCDHB11, PCDHB12, PCDHB13, PCDHB15, PCDHB16, PCDHB3, PCDHB4, PCDHB6, PCDHB7, PCDHB8, PCDHGA10, PCDHGA11, PCDHGA12, PCDHGA2, PCDHGA3, PCDHGA5, PCDHGA6, PCDHGA7, PCDHGA8, PCDHGA9, PCDHGB1, PCDHGB3, PCDHGB4, PCDHGB5, PCDHGB6, PCDHGB7, PCDHGC4, PCSK9, PDE4A, PDLIM2, PDLIM4, PDXK, PDZD7, PEAR1, PEPD, PGF, PGM5, PHACTR3, PHF19, PHOX2A, PHOX2B, PHYHD1, PIEZO2, PIGZ, PIP5KL1, PISD, PIWIL4, PKDCC, PLA2G6, PLEC, PLEKHD1, PLEKHG5, PLEKHN1, PLIN2, PLLP, PLXND1, PNMA8B, PNPLA2, PODN, POR, POU3F1, PPL, PPM1N, PPP1R16B, PPP1R1B, PPP1R3G, PPP2R1B, PRAC2, PRCD, PRDM12, PRDM13, PRDM14, PRDM8, PRIMA1, PRKCH, PRKCZ, PROB1, PRPH, PRR15, PRR18, PRR35, PRRX2, PTCH1, PTF1A, PTGDS, PTGER1, PTGER2, PTGER4, PTGR3, PTPRN2, PTTG1IP, PXYLP1, PYDC1, PYY, RAB26, RAB37, RAB6B, RADIL, RAET1L, RAMP1, RAPGEF1, RARG, RARRES2, RASA3, RASD1, RASGRP2, RASL10A, RASSF10, RAX, RBFOX1, RBM38, RBM47, RBP4, RCN1, RCN3, REC8, REXO1, RFX4, RGL3, RGS11, RGS12, RGS14, RGS9BP, RHBDL1, RIMBP2, RIN1, RIPK4, RIPOR1, RIPPLY3, RNF207, RNF212, RNF39, ROBO3, RPP25, RPRM, RPS7, RRBP1, RSPH6A, RTN2, RTP5, RUNX3, S100A10, SACK1B, SACK1H, SALL1, SALL4, SATB2, SCGB3A1, SCN4B, SCT, SDK1, SECTM1, SEMA3B, SEMA5A, SEMA5B, SEPTIN10, SEPTIN9, SFMBT2, SFRP1, SFRP2, SFXN3, SH3PXD2A, SHANK1, SHH, SHISA3, SHISA8, SIAH3, SIM2, SIX2, SIX3, SLC16A11, SLC16A3, SLC16A8, SLC17A7, SLC18A3, SLC19A1, SLC26A5, SLC35D3, SLC38A1, SLC4A11, SLC4A8, SLC5A5, SLC6A3, SLC6A4, SLC6A5, SLC6A9, SLC7A10, SLC9A3, SLIT3, SMAD7, SMTNL2, SNAP25, SNAPC2, SORBS3, SORCS1, SOWAHA, SOWAHB, SOWAHC, SOX17, SOX7, SP5, SP6, SPHKAP, SPINT1, SPMIP6, SPOCK2, SPON2, SPTBN1, SRCIN1, SSBP4, ST14, ST6GALNAC2, ST8SIA4, ST8SIA5, STAT5A, STK3, SV2C, SYNGR3, SYNJ2, TACSTD2, TAGLN3, TAL1, TAMALIN, TBR1, TBX15, TBX18, TBX2, TBX3, TBX4, TBX5, TBXT, TCEA3, TCF15, TCF4, TCF7, TENT5A, TENT5B, TESK2, TFAP2A, TFAP2C, TFAP2E, TGFBR3L, THTPA, TJP2, TLX1, TLX2, TLX3, TMC2, TMEM102, TMEM121B, TMEM132C, TMEM176A, TMEM176B, TMEM190, TMEM200B, TMEM37, TMEM42, TMEM52, TMEM59L, TMPRSS2, TNK2, TOR4A, TPCN1, TPPP3, TRABD2A, TRADD, TRH, TRHDE, TRIL, TRIM17, TRIM72, TSPEAR, TSSK6, TTLL10, TUBA4A, TUBA4B, TUBA8, TWIST2, TXNIP, UAP1L1, UBE2E2, UCP1, UGT8, ULBP1, UNC5D, UTF1, VENTX, VIPR1, VMO1, VSIG2, VSNL1, VSX1, VWA1, VWC2, WDR97, WFDC2, WFIKKN1, WFIKKN2, WNK4, WNT1, WNT10A, WNT10B, WNT2B, WNT3, WNT5A, WNT5B, WNT6, WNT7B, WT1, XKR4, XXYLT1, YBX2, YJEFN3, ZAR1, ZBTB46, ZFP42, ZFP64, ZFPM1, ZFYVE28, ZIC1, ZIC4, ZMYND15, ZNF423, ZNF703, ZNF710, ZSCAN10
Column: 40478_2025_2173_MOESM9_ESM.xlsx-Supplementary_Table_3g-Unnamed_8

Genes (66): ABR, ADGRG1, ADORA2A, ADPRHL1, ALOX12, APBA2, APBB1, AQP1, BHLHA9, CAVIN3, CD248, CHRNB1, COL24A1, CYGB, DIP2C, DMTN, DNAAF5, DNLZ, DUSP2, ESRP2, GATB, GLI2, GPER1, GPR146, HHEX, IFNL4, KCTD1, L1TD1, LBX2, MED16, MLNR, MOB2, MT1G, MT1H, NBEA, NFAM1, NKX2-8, PAX6, PCDHGA11, PCDHGA12, PCDHGA8, PCDHGB4, PCDHGB6, POR, PRPH, PTGDS, RAB26, RNF207, RRBP1, RTP5, SDK1, SIX2, SLC16A11, SLC19A1, SOWAHC, SP5, SYNJ2, TCF7, TFAP2A, TNK2, VWA1, WNT10B, WNT3, ZFP42, ZIC4, ZSCAN10
Column: 40478_2025_2173_MOESM9_ESM.xlsx-Supplementary_Table_3g-Unnamed_10; 40478_2025_2173_MOESM9_ESM.xlsx-Supplementary_Table_3h-Unnamed_1

Paper: PMC12821819 (part 4 of 6)
